Gene lists read by software from the paper's tables and supplementary files (Rummagene). Names were converted to human gene symbols, whatever the organism studied; row order is not kept.

Genes (6): MSTN IGF1R TEAD1 PPP3CA MEF2C IGF1
Column: 1471-2164-14-194.pdf-2-Gene_name; 1471-2164-14-194.nxml--Gene_name; 1471-2164-14-194.nxml--Gene
Caption: the selected genes. To determine the relative amount of specific IGF1, IGF1R, PPP3CA, NFATc1, MEF**2**  Primers for real-time quantitative PCRIGF1IGF1RPPP3CANFATc1MEF2CGSK3bTEAD1MSTN

Paper: PMC3605361
